Paper: PMC8298514 (part 4 of 8)
Source: Rummagene, which extracts columns of genes from supplementary tables. Genes are given as human symbols even where the study used another organism, and not in the table's order.

Column: 41467_2021_24813_MOESM13_ESM.xlsx-EC-Nor-SYMBOL
Caption: Fig. 6g, we identified some putative targets of the top altered enhancers (Supplementary Data **11**)  Supplementary Data 11
Genes (926): A4GALT, ABCC1, ABHD17A, ABHD2, ABLIM1, ABLIM2, ABR, ACAA1, ACBD5, ACOX1, ACSS1, ACTB, ACTG1, ADAM8, ADAP1, ADCY7, ADGRE5, ADM, AGTRAP, AHDC1, AHNAK, AHNAK2, AKIRIN2, AKNA, ALCAM, ALDH3A1, ALDOA, AMN1, AMOTL2, ANAPC16, ANG, ANKDD1A, ANKRD11, ANKRD44, ANKRD9, ANO1, ANP32B, ANXA1, ANXA11, ANXA2, AOPEP, AP5Z1, APOLD1, AQP3, ARAP1, ARF1, ARF6, ARHGAP23, ARHGAP25, ARHGAP9, ARHGEF1, ARHGEF10L, ARHGEF2, ARHGEF3, ARID1A, ARID2, ARID4B, ARID5A, ARID5B, ARL4C, ARL6IP5, ARRB1, ARRDC2, ATF4, ATF7IP, ATL2, ATP1B1, ATP2B4, ATP2C1, ATP5F1D, ATP6V1A, ATP8B1, AZIN1, B4GALNT3, B4GALT1, B4GALT5, BAIAP2, BANP, BAZ2A, BCAS4, BCKDK, BCL2, BCL2L14, BCL3, BCL6, BCOR, BDKRB2, BHLHE41, BICD2, BICRAL, BMAL2, BMF, BOC, BRD2, BRI3, BTBD19, C10orf105, C1orf116, C6orf132, C6orf62, C9orf50, CA12, CALML3, CAPN12, CAPN2, CAPZB, CASZ1, CBX3, CBX4, CCDC12, CCDC57, CCDC69, CCDC85C, CCDC88C, CCND1, CCND2, CCR3, CCR6, CCR7, CD2, CD300A, CD34, CD44, CD5, CD74, CD82, CD9, CDC25B, CDC42EP1, CDC42EP3, CDC42SE2, CDH1, CDK5R1, CDK6, CDKN1B, CDKN2C, CEBPA, CEBPB, CELF2, CELSR1, CELSR2, CFAP126, CFLAR, CHD3, CHIT1, CHLSN, CHST11, CIC, CIITA, CISH, CITED2, CITED4, CLCF1, CLCN6, CLDN4, CLK1, CLTB, CMIP, CMTM7, CNBP, CNOT12, CNOT6L, COQ8B, COTL1, COX20, CPEB2, CRB2, CRYAA, CRYBG1, CSNK1A1, CSNK1D, CSNK1E, CSRNP1, CSRP1, CSTB, CTBP2, CTCF, CTDSP2, CTNNBIP1, CTNND1, CTSB, CTSD, CTSZ, CTTN, CUEDC1, CWH43, CXCL8, CXCR4, CXXC5, CYP24A1, CYSTM1, CYTH1, CYTIP, DAB2IP, DAD1, DBN1, DBP, DDIT4, DDR1, DDX6, DEF6, DEFB131B, DEGS2, DENND2D, DENND3, DEPP1, DGKA, DGLUCY, DHRS3, DIDO1, DIP2B, DNAJB6, DNMT3A, DRC8, DSG3, DSP, DTX2, DUSP1, DUSP10, DUSP16, DUSP2, DUSP22, DUSP6, EDAR, EDN2, EEF1A1, EEF2K, EEIG1, EFHD2, EFNA1, EGFL7, EGFR, EGLN2, EGR3, EHD1, EHD3, EHF, ELF1, ELF3, ELK3, ELL, EML4, EMP1, EN1, EPAS1, EPB41L1, EPHA2, ERCC1, ERRFI1, ESYT2, ETS1, ETS2, EVA1C, EVL, EYA2, F11R, FAAP20, FADD, FAM117A, FAM120AOS, FAM20C, FAM78A, FAT2, FBLN1, FBXL14, FBXL5, FBXO32, FCGR2A, FCGR3A, FCGR3B, FCHSD2, FCMR, FEM1B, FGD3, FGF19, FGF3, FGFR3, FJX1, FKBP5, FLOT1, FMNL1, FMNL3, FNDC3B, FOS, FOSL2, FOXA1, FOXC1, FOXN3, FOXO3, FOXP1, FOXP4, FRAT1, FSCN1, FTH1, FTL, FYB1, FYCO1, FYN, GABARAP, GADD45A, GATA5, GATAD2A, GATD3, GFOD1, GLTP, GLUL, GNA13, GNAI2, GNAS, GPBP1, GPC1, GPCPD1, GPR132, GPR25, GPRIN3, GPT2, GRAMD1A, GRHL1, GRHL3, GRK2, GRK5, GSN, GTF2I, GTF2IRD1, GTF2IRD2B, H2AC15, H2AC21, H2AC6, H2AC7, H2BC5, H3-3A, H3C14, H6PD, HAAO, HCFC1, HCST, HDAC4, HDAC7, HES1, HIP1, HIVEP2, HK1, HK2, HLA-A, HLA-DMA, HLA-DOA, HLA-DRB1, HLA-E, HMGA1, HNRNPF, HNRNPU, HNRNPUL1, HOXA2, HSP90AA1, HSP90AB1, HSPA1A, HSPA8, HSPB1, HSPE1-MOB4, HSPG2, ID2, ID3, IDH2, IER5, IER5L, IFITM2, IFITM3, IFNGR1, IFNGR2, IGF2BP3, IGF2R, IGSF9, IKZF1, IKZF3, IL10RA, IL16, IL1R2, IL1RN, IL4R, IL6R, IMPA2, ING1, INPP5D, INTS1, IPPK, IQANK1, IQSEC1, IRAG1, IRF1, IRF2, IRF2BPL, IRF6, IRX4, IRX5, ITGA5, ITGA6, ITGB1, ITGB6, ITGB7, ITPKB, ITPR3, ITPRIP, ITPRIPL2, JADE2, JAG1, JARID2, JUNB, JUP, KAZN, KBTBD2, KCNN4, KDM2A, KDM6B, KHDRBS2, KIAA1217, KIRREL1, KLF13, KLF2, KLF3, KLF5, KLF6, KLF7, KLF9, KLHDC7B, KLHL21, KLHL6, KLLN, KLRK1, KRT78, KRT80, KRTAP5-10, LAD1, LAMA5, LAMB3, LAPTM5, LARP4B, LASP1, LBH, LBR, LDHA, LDLR, LEPROTL1, LGALS3, LGALS7B, LHFPL7, LHPP, LIMS1, LIPC, LITAF, LMNA, LMO4, LONRF1, LPCAT1, LRRFIP1, LSP1, LTBP2, LTBR, LTO1, LY6D, LY86, LY9, LYL1, LYST, LZTS2, MAL, MALL, MAML3, MAP2K3, MAP3K1, MAP3K14, MAP3K8, MAPKBP1, MARCKS, MARK2, MAST4, MAT2B, MBD6, MBP, MCF2L, MCL1, MDM4, MED15, MEF2A, MEF2D, MEIS1, MFHAS1, MICALL1, MICALL2, MINK1, MMP14, MMP25, MOB3A, MORC3, MPDU1, MRPL33, MRPL37, MRPS18A, MRPS18B, MSN, MST1R, MTUS1, MUC1, MYEOV, MYH14, MYH9, MYO18A, MYOF, MYZAP, N4BP1, N4BP2L1, NAB2, NAMPT, NAP1L4, NARF, NBPF10, NBPF8, NCF2, NCK2, NCLN, NCOA2, NCOR2, NDRG1, NDST1, NECTIN1, NECTIN4, NEDD9, NEK6, NEK7, NFATC1, NFIB, NFIC, NFIX, NFKBIA, NFKBIZ, NFX1, NHSL3, NIBAN2, NINJ1, NINJ2, NLRC5, NNMT, NOD2, NOL4L, NOTCH2, NR1D1, NR3C1, NR4A1, NR4A2, NRARP, NRP2, OGDH, ORAI2, OSBPL3, OSM, OVOL1, PAQR7, PAX5, PAX9, PBDC1, PCDH1, PDCD4, PDE4B, PDGFRA, PEDS1, PER1, PER2, PERP, PFN1, PGAM1, PGC, PHF19, PHLDA2, PHLDB2, PHYHD1, PIEZO1, PIK3IP1, PIK3R5, PIM3, PISD, PITX1, PKM, PLA2G4E, PLA2G6, PLB1, PLCD3, PLEC, PLEKHF1, PLEKHG3, PLEKHG6, PLEKHO2, PLLP, PLP2, PLXNB2, PMEPA1, PMVK, POU5F1B, PPIF, PPL, PPM1F, PPP1CB, PPP1R15A, PPP1R15B, PPP1R9B, PPP3CC, PPTC7, PRCD, PRDM1, PREP, PREX1, PRKAR1B, PRKCD, PRKD2, PROC, PRXL2B, PSCA, PSMA6, PSMB9, PSMC4, PSTPIP1, PTGER4, PTGES3, PTK2B, PTMA, PTP4A2, PTPA, PTPN1, PTPN7, PTPRC, PTPRF, PTPRJ, PUS10, PVRIG, PWWP2B, PYGB, RAB10, RAB11FIP1, RAB11FIP4, RAB31, RAC1, RAD51B, RAF1, RAI1, RALGDS, RAP2B, RAPGEF1, RAPGEF5, RARA, RASA3, RASSF1, RASSF2, RASSF5, RBM38, RBM39, RCSD1, RELT, REXO1, RFX2, RGPD6, RHOB, RHOF, RHOH, RIN2, RIN3, RIPK4, RNASET2, RND3, RNF145, RNF166, RNF19A, RNF19B, RNF213, RNF223, RNF44, RNPEPL1, ROCK1, RPL35, RPS16, RREB1, RTN4, RUNX1, RUNX3, S100A10, S100A11, S100A16, S100A2, S100A6, S100A9, S100P, SACK1D, SACK1F, SACK1G, SAP30BP, SBF1, SBNO2, SDC1, SDC4, SEC14L1, SELL, SELPLG, SEMA3F, SEMA4B, SEMA4C, SEMA4D, SEPTIN9, SERP2, SETD1B, SFN, SGK1, SGMS1, SH2D6, SH3BGRL3, SH3BP1, SH3GL1, SHANK2, SHB, SIAH2, SIK1, SIM2, SIN3A, SIPA1L3, SIRPA, SKIDA1, SLA, SLAMF1, SLC10A6, SLC12A7, SLC16A5, SLC1A2, SLC22A23, SLC25A25, SLC25A37, SLC25A51, SLC35E1, SLC35F6, SLC38A1, SLC39A10, SLC43A2, SLC44A2, SLC45A4, SLC6A6, SLC7A1, SLC7A5, SLC9A8, SMAD3, SMAD7, SMAP2, SMARCA2, SMCHD1, SMURF1, SNX33, SNX5, SOCS1, SOCS3, SOD2, SORL1, SOX2, SOX4, SOX9, SP1, SP100, SP2, SP3, SPARC, SPEN, SPHK1, SPI1, SPIN4, SPINT2, SPNS2, SPOCK2, SPSB1, SPTBN1, SQOR, SQSTM1, SRC, SREBF1, SRGN, SRSF3, SSC4D, ST3GAL1, ST3GAL4, ST6GAL1, ST6GALNAC6, STAG2, STK10, STK17A, STK17B, STK24, STK40, STN1, STX10, STX16, SULT2B1, SUN1, SUSD6, SVIL, SYNCRIP, SYPL1, TACC1, TACSTD2, TAF1B, TAGAP, TBC1D10C, TBC1D22A, TBCD, TBL1XR1, TBX3, TCF7, TENT5B, TET3, TFAP2B, TGFA, TGFBR2, TGIF1, THADA, THEMIS2, THRA, THSD4, TK2, TLE3, TM4SF1, TMBIM1, TMC6, TMCC2, TMEM121, TMEM134, TMEM140, TMEM17, TMEM238L, TMEM63A, TMSB10, TMSB4X, TMX3, TNFAIP2, TNFAIP8, TNFRSF13C, TNFSF10, TNIP1, TNRC18, TNS4, TOB1, TOB2, TP73, TPCN1, TPCN2, TPM4, TRA2B, TRAF3IP3, TRAF4, TRAPPC3, TREX1, TRIB1, TRIB2, TRIM16, TRIM29, TRIM44, TRIM69, TRIM8, TRIOBP, TRMT44, TRPS1, TSC22D2, TSC22D3, TSEN34, TSHZ2, TSKU, TSPAN14, TTC39C, TTC9, TTLL12, TUBA1C, TWF2, TXNRD1, TYMP, UBALD2, UBE2D3, UBE2H, UBE2R2, UBTF, UPP1, USP3, USP4, USP6NL, USPL1, UXS1, VASP, VAV2, VDAC2, VEGFA, VGLL4, VPS37B, VPS37C, WASF2, WDR74, WIPF1, WNT10A, WSB2, XBP1, YWHAZ, ZBTB1, ZBTB2, ZBTB38, ZBTB7A, ZBTB7B, ZBTB7C, ZC3H12D, ZC3H4, ZC3HAV1, ZDHHC19, ZFAND5, ZFHX3, ZFP36L1, ZFP36L2, ZKSCAN1, ZMIZ1, ZNF213, ZNF267, ZNF395, ZNF462, ZNF526, ZNF648, ZNF710, ZNF787, ZSWIM4, ZXDA, ZYX

Column: 41467_2021_24813_MOESM13_ESM.xlsx-LNC-Nor-SYMBOL
Caption: Fig. 6g, we identified some putative targets of the top altered enhancers (Supplementary Data **11**)  Supplementary Data 11
Genes (796): A4GALT, ABCC1, ABHD17A, ABLIM1, ABLIM2, ABR, ACAA1, ACBD5, ACTB, ACTG1, ADAM8, ADAP1, ADCY7, ADGRE5, ADGRG1, ADM, AGTRAP, AHDC1, AHNAK, AHNAK2, AKIRIN2, AKNA, ALCAM, ALDH3A1, ALDOA, AMN1, AMOTL2, ANAPC16, ANG, ANKDD1A, ANKRD44, ANO1, ANP32A, ANP32B, ANXA1, ANXA2, AOPEP, AP5Z1, ARAP1, ARF1, ARF6, ARHGAP23, ARHGAP25, ARHGAP9, ARHGEF1, ARHGEF10L, ARHGEF2, ARHGEF3, ARID1A, ARID2, ARID4B, ARID5A, ARID5B, ARL4C, ARL6IP5, ARRB1, ARRDC2, ATF4, ATF7IP, ATN1, ATP2B4, ATP2C1, ATP5F1D, ATP8B1, AZIN1, B4GALNT3, B4GALT1, BAG3, BCAS4, BCKDK, BCL2, BCL2L1, BCL2L14, BCL3, BCL6, BCOR, BDKRB2, BICD2, BMF, BOC, BRD2, BTBD19, C1orf116, C6orf132, C6orf62, C9orf50, CA12, CALML3, CAPN2, CAPZB, CASZ1, CBX3, CBX4, CCDC12, CCDC57, CCDC69, CCDC85C, CCDC88C, CCND1, CCND2, CCR3, CCR6, CD2, CD300A, CD34, CD44, CD5, CD74, CD82, CD9, CDC25B, CDC42EP1, CDC42EP3, CDC42SE2, CDH1, CDK13, CDK5R1, CEBPA, CEBPB, CEBPD, CELF2, CELSR1, CELSR2, CFAP126, CFLAR, CHIT1, CHLSN, CHST11, CIITA, CITED2, CITED4, CLCF1, CLDN1, CLDN4, CLK1, CLTB, CMIP, CMTM7, CNBP, CNOT12, CNOT6L, COQ8B, COTL1, CPEB2, CRB2, CRYAA, CRYBG1, CSNK1A1, CSNK1D, CSNK1E, CSTB, CTBP2, CTCF, CTNNBIP1, CTNND1, CTSB, CTSD, CTSZ, CUEDC1, CWH43, CXCL8, CXCR4, CXXC5, CYP24A1, CYSTM1, CYTH1, CYTIP, DAB2IP, DAD1, DBN1, DBP, DCUN1D4, DDIT4, DDR1, DDX6, DEF6, DEFB131B, DEGS2, DENND2D, DENND3, DGKA, DGLUCY, DHRS3, DIDO1, DIP2B, DNAJB1, DNAJB6, DNMT3A, DSG3, DSP, DTX2, DUSP1, DUSP10, DUSP16, DUSP2, DUSP22, DUSP6, EDAR, EDN2, EDN3, EEIG1, EFHD2, EFNA1, EGLN2, EGR3, EHD1, EHD3, EHF, ELF3, ELK3, ELL, EML4, EMP1, EN1, EPAS1, EPB41L1, EPHA2, EPPK1, ERCC1, ERF, ERRFI1, ESYT2, ETS1, ETS2, EVA1C, EYA2, FAAP20, FADD, FAM107B, FAM117A, FAM20C, FAM78A, FASN, FAT2, FBLN1, FBXL14, FBXL5, FBXO32, FCGR2A, FCGR3A, FCGR3B, FCHSD2, FCMR, FEM1B, FGD3, FGF19, FGF3, FGFR3, FKBP5, FLOT1, FMNL1, FMNL3, FNDC3B, FOS, FOSL2, FOXA1, FOXN3, FOXO1, FOXP1, FOXP4, FRAT1, FSCN1, FYB1, FYCO1, FYN, GABARAP, GADD45A, GATAD2A, GATD3, GFOD1, GLUL, GNA13, GNAI2, GNAS, GPC1, GPCPD1, GPR132, GPR25, GPRIN3, GPT2, GRHL2, GRHL3, GRK2, GSN, GTF2I, GTF2IRD1, GTF2IRD2B, H2AC6, H2AC7, H2BC5, H3C14, H6PD, HAAO, HCFC1, HCST, HDAC4, HDAC7, HDGF, HIP1, HIVEP2, HK1, HK2, HLA-A, HLA-C, HLA-DMA, HLA-DOA, HLA-DRB1, HLA-E, HMGA1, HNRNPU, HOXA2, HSP90AA1, HSP90AB1, HSPA1A, HSPA8, HSPB1, HSPE1-MOB4, HSPG2, ID2, ID3, IER5, IER5L, IFFO1, IFITM3, IFNGR1, IFNGR2, IGF2BP3, IGSF9, IKZF1, IKZF3, IL10RA, IL16, IL1RN, IL4R, IL6R, IMPA2, ING1, INPP5D, INTS1, IPPK, IQSEC1, IRAG1, IRAK2, IRF1, IRF2, IRF2BPL, IRF6, IRX5, ISG20, ITGB1, ITPKB, ITPR3, ITPRIP, ITPRIPL2, JAG1, JARID2, JUNB, JUP, KAZN, KBTBD2, KCNN4, KDM2A, KHDRBS2, KIRREL1, KLF10, KLF2, KLF3, KLF5, KLF7, KLF9, KLHDC7B, KLHL21, KLHL6, KLLN, KRT78, KRTAP5-10, LAD1, LAPTM5, LASP1, LBH, LBR, LDHA, LDLR, LEPROTL1, LGALS3, LGALS7B, LHFPL7, LHPP, LIMK2, LIMS1, LITAF, LMNA, LMO4, LONRF1, LPCAT1, LRP5, LSP1, LTBP2, LTBR, LTO1, LY6D, LY86, LY9, LYL1, LYST, LZTS2, MALL, MAML3, MAP2K3, MAP3K1, MAP3K14, MAP3K8, MAPKBP1, MARK2, MAST4, MAT2B, MBP, MDM4, MED15, MEF2A, MEIS1, MFHAS1, MICALL1, MINK1, MLLT11, MMP14, MMP25, MOB3A, MORC3, MPDU1, MRPL37, MRPS18A, MRPS18B, MSN, MST1R, MTUS1, MUC4, MXD1, MYC, MYEOV, MYH14, MYO18A, MYOF, MYZAP, N4BP2L1, NAB2, NAP1L4, NARF, NBPF10, NBPF8, NCF2, NCK2, NCLN, NCOA2, NCOR2, NDRG1, NDST1, NECTIN1, NECTIN4, NEK7, NFATC1, NFIB, NFIC, NFIX, NFKBIZ, NIBAN2, NINJ1, NINJ2, NIPBL, NLRC5, NNMT, NOL4L, NOTCH2, NR1D1, NR3C1, NR4A1, NR4A2, NRARP, NRP2, NUMA1, OGDH, ORAI2, OSM, OVOL1, PAQR7, PAX5, PAX9, PBDC1, PBX2, PCDH1, PDCD4, PDE4B, PDLIM4, PEDS1, PERP, PGAM1, PHF19, PHLDA2, PHLDB2, PHYHD1, PIEZO1, PIK3R5, PIM3, PISD, PITX1, PLB1, PLEKHG3, PLEKHG6, PLLP, PLP2, PLXNB2, PMEPA1, PNRC1, POTEA, PPIF, PPL, PPM1F, PPP1CB, PPP1R15A, PPP1R15B, PPTC7, PRCD, PREP, PREX1, PRKAR1B, PRKD2, PROC, PRXL2B, PSCA, PSMA6, PSMB9, PSMC4, PSTPIP1, PTGER4, PTGES3, PTK2B, PTMA, PTP4A2, PTPN1, PTPN7, PTPRC, PTPRF, PTPRJ, PUS10, PVRIG, PWWP2B, QTGAL, RAB10, RAB11FIP1, RAB11FIP4, RAB31, RAC1, RAF1, RALGDS, RAP2B, RAPGEF1, RAPGEF5, RASA3, RASSF1, RASSF2, RASSF5, RBM38, RBM39, RCSD1, RELT, RESF1, REXO1, RFX2, RGPD6, RHOB, RHOF, RHOH, RIN2, RIN3, RIPK4, RNASET2, RND3, RNF166, RNF19A, RNF213, RNF223, RNF44, RNPEPL1, RPL35, RREB1, RTN4, RUNX1, RUNX3, S100A10, S100A2, S100A6, S100A9, S100P, SACK1D, SACK1F, SACK1G, SAP30BP, SBF1, SBNO2, SDC1, SDC4, SELL, SELPLG, SEMA3F, SEMA4C, SEMA4D, SEPTIN9, SETD1B, SFN, SH3BGRL3, SH3BP1, SH3GL1, SH3TC1, SHANK2, SHB, SIAH2, SIK1, SIM2, SIN3A, SIPA1L3, SIRPA, SKIDA1, SLA, SLAMF1, SLC12A7, SLC16A5, SLC22A23, SLC25A25, SLC25A51, SLC35E1, SLC35F6, SLC38A1, SLC39A10, SLC44A2, SLC45A4, SLC6A6, SLC7A1, SLC7A5, SLC9A8, SMAD3, SMAP2, SMARCA2, SMCHD1, SMURF1, SNX33, SNX5, SOCS1, SOCS3, SORL1, SOS1, SP2, SPHK1, SPIDR, SPIN4, SPINT2, SPNS2, SPOCK2, SPSB1, SPTBN1, SQSTM1, SRC, SREBF1, SRGN, SSC4D, SSH1, ST3GAL1, ST3GAL4, ST6GAL1, STAG2, STK10, STK17A, STK17B, STK24, STK40, STN1, STX10, SULT2B1, SUSD6, SVIL, SYNCRIP, SYNPO, SYPL1, TACC1, TACSTD2, TAF1B, TAGAP, TBC1D10C, TBC1D14, TCF7, TENT5B, TET3, TEX44, TFAP2B, TGFBR2, THADA, THEMIS2, THRA, THSD4, TK2, TLE3, TMBIM1, TMC6, TMCC2, TMEM121, TMEM134, TMEM140, TMEM17, TMEM238L, TMEM63A, TMSB10, TMSB4X, TMX3, TNFAIP2, TNFAIP8, TNFRSF13C, TNFSF10, TNIP1, TNRC18, TNS4, TOB1, TOB2, TOM1, TP73, TPCN1, TPM4, TRA2B, TRAF3IP2, TRAF3IP3, TRAF4, TRAPPC3, TREX1, TRIB1, TRIB2, TRIM29, TRIM44, TRIM69, TRIM8, TRIOBP, TRMT44, TRPS1, TSC22D3, TSEN34, TSHZ2, TSPAN14, TTC39C, TTLL12, TUBA1C, TWF2, TXNIP, TXNRD1, TYMP, UBALD2, UBE2D3, UBE2H, UBE2R2, UBTF, USP3, USP4, USP6NL, UXS1, VASP, VAV2, VDAC2, VEGFA, VPS37B, WASF2, WIPF1, WSB2, ZBTB1, ZBTB2, ZBTB38, ZBTB7A, ZBTB7B, ZBTB7C, ZC3H12D, ZC3HAV1, ZDHHC19, ZFAND5, ZFHX3, ZFP36L1, ZFP36L2, ZKSCAN1, ZMIZ1, ZNF213, ZNF267, ZNF395, ZNF462, ZNF526, ZNF703, ZNF710, ZNF750, ZNF787, ZNF831, ZSWIM4, ZXDA, ZYX

Column: 41467_2021_24813_MOESM13_ESM.xlsx-LNC-EC-SYMBOL
Caption: Fig. 6g, we identified some putative targets of the top altered enhancers (Supplementary Data **11**)  Supplementary Data 11
Genes (682): A4GALT, ABCC1, ABHD17A, ABLIM2, ABR, ACBD5, ACOT11, ACTB, ADAM8, ADAP1, ADCY7, ADGRE5, ADGRG1, ADM, AGTRAP, AHDC1, AHNAK2, AKNA, ALCAM, ALDOA, AMOTL2, ANG, ANKRD11, ANKRD44, ANKRD9, ANO1, ANP32A, ANXA1, ANXA11, AOPEP, AP5Z1, ARAP1, ARF1, ARF6, ARHGAP25, ARHGAP9, ARHGEF1, ARHGEF10L, ARHGEF3, ARID1A, ARID5A, ARL4C, ARRB1, ARRDC2, ATG16L2, ATL2, ATN1, ATP5F1D, ATP6V0C, ATP8B1, AZIN1, B4GALNT3, B4GALT1, B4GALT5, BAG3, BAIAP2, BANP, BAZ2A, BCAS4, BCL11A, BCL11B, BCL2, BCL2L1, BCL3, BCOR, BHLHE41, BICD2, BMAL2, BMF, BOC, BRD2, BRI3, C10orf105, C1orf116, C6orf132, C6orf62, C9orf50, CA12, CALML3, CAPN12, CAPZB, CBX3, CBX4, CCDC12, CCDC57, CCDC69, CCDC85C, CCND2, CCR3, CCR6, CCR7, CD2, CD300A, CD34, CD44, CD5, CD63, CD74, CD82, CDC42EP1, CDC42SE2, CDH1, CDK13, CDK5R1, CDKN2C, CEBPA, CEBPB, CEBPD, CELF2, CELSR1, CFAP126, CFLAR, CHIT1, CHLSN, CIC, CIITA, CITED2, CLCN6, CLDN1, CLDN4, CLXN, CMIP, CMTM7, CNBP, CNOT12, COTL1, CPEB2, CRB2, CRTC2, CRYAA, CRYBG1, CSNK1A1, CSNK1D, CSRP1, CSTB, CTBP2, CTCF, CTDSP2, CTNNBIP1, CTSD, CWH43, CXCL8, CXCR4, CYP24A1, CYTIP, DAD1, DBN1, DCUN1D4, DDIT4, DDR1, DDX3X, DDX6, DEF6, DEGS2, DENND2D, DEPP1, DGKA, DGLUCY, DHRS3, DIP2B, DNAJB6, DNMT3A, DSG3, DSP, DTX2, DUSP1, DUSP2, DUSP22, EDAR, EDN2, EEF1A1, EEIG1, EGFL7, EGLN2, EGR3, EHD1, EHD3, ELF1, ELK3, ELL, EML4, EMP1, EN1, EPAS1, EPB41L1, EPHA2, EPPK1, ERF, ERRFI1, ESYT2, ETS1, ETS2, ETV6, EVA1C, EVL, EYA2, FAAP20, FAM107B, FAM117A, FAM20C, FAM78A, FASN, FAT2, FBLN1, FBXL14, FBXL5, FBXO32, FCGR3A, FCMR, FEM1B, FGD3, FGFR3, FLOT1, FMNL1, FOSL2, FOXA1, FOXC1, FOXO3, FOXP1, FOXP4, FRAT1, FSCN1, FTL, FYB1, FYCO1, FYN, GADD45A, GATA5, GATAD2A, GFOD1, GLTP, GLUL, GNA13, GNAI2, GPBP1, GPCPD1, GPR132, GPR25, GPRIN3, GPT2, GRHL1, GRHL2, GRHL3, GTF2I, GTF2IRD1, GTF2IRD2B, H2AC21, H2AC6, H2AC7, H2BC5, H3C14, HAAO, HDAC7, HDGF, HES1, HIP1, HIVEP2, HK1, HK2, HLA-A, HLA-DMA, HLA-DOA, HLA-DRB1, HNRNPU, HNRNPUL1, HOXA2, HSP90AA1, HSP90AB1, HSPA8, HSPG2, ID3, IER5, IER5L, IFFO1, IFFO2, IFITM3, IFNGR1, IFNGR2, IGF2R, IKZF1, IKZF3, IL10RA, IL16, IL1R2, IL1RN, IMPA2, INPP5D, IQSEC1, IRAG1, IRAK2, IRF1, IRF2, IRF2BPL, IRF6, IRX4, IRX5, ISG20, ITGA6, ITGB1, ITGB6, ITGB7, ITPKB, ITPR3, JADE2, JAG1, JUNB, KBTBD2, KCNN4, KDM2A, KDM6B, KIRREL1, KLF13, KLF2, KLF3, KLF5, KLF6, KLF7, KLHL21, KLHL6, KLLN, LAD1, LAG3, LAMB3, LAPTM5, LASP1, LBH, LBR, LDHA, LEPROTL1, LGALS3, LGALS7B, LHFPL7, LHPP, LIPC, LITAF, LONRF1, LRP5, LRRFIP1, LTBR, LTO1, LY86, LYL1, LYST, LZTS2, MAL, MAML3, MAP2K3, MAP3K1, MAP3K14, MAP3K8, MAPKBP1, MAST4, MAT2B, MBD6, MBP, MCL1, MDM4, MED15, MEF2D, MEIS1, MFHAS1, MICALL1, MICALL2, MINK1, MMP14, MNT, MOB3A, MORC3, MPDU1, MRPL33, MRPL37, MRPS18B, MSN, MTUS1, MUC4, MXD1, MYC, MYEOV, MYH9, MYO18A, MYOF, MYZAP, N4BP2L1, NAB2, NAMPT, NBPF10, NBPF8, NCF2, NCLN, NCOA2, NCOR2, NDRG1, NDST1, NEDD9, NEK6, NFIB, NFIC, NFIX, NFX1, NIBAN2, NIPBL, NLRC5, NNMT, NOD2, NOL4L, NOTCH2, NR1D1, NRP2, OGDH, OR4C46, ORAI2, OSM, OVOL1, PAQR7, PAX5, PAX9, PBDC1, PBX2, PDE4B, PDGFRA, PEDS1, PER1, PER2, PERP, PFN1, PGAM1, PGC, PHF19, PHYHD1, PIK3R5, PIM3, PKM, PKP1, PLA2G4E, PLA2G6, PLB1, PLCD3, PLEKHF1, PLEKHG3, PLLP, PLP2, PLS3, PMVK, POTEA, POU5F1B, PPIF, PPL, PPM1F, PPP1R15A, PPP1R18, PPP1R9B, PPTC7, PRCD, PRDM1, PREX1, PRKAR1B, PROC, PSCA, PSMB9, PSMC4, PSTPIP1, PTGER4, PTMA, PTP4A2, PTPN7, PTPRC, PTPRF, PTPRJ, PUS10, PVRIG, PWWP2B, PYGB, RAB11FIP1, RAB11FIP4, RAB31, RAC1, RAF1, RALGDS, RAP2B, RAPGEF1, RARA, RASSF1, RASSF5, RBM39, RCSD1, RELT, RESF1, REXO1, RFX2, RHOB, RHOH, RIN2, RIN3, RNASET2, RND3, RNF145, RNF19A, RNF19B, RNF223, RNF44, RNPEPL1, ROCK1, RPL35, RREB1, RTN4, RUNX1, RUNX3, S100A6, S100A9, SACK1D, SACK1F, SAP30BP, SBF1, SBNO2, SEC14L1, SELL, SELPLG, SEMA3F, SEMA4C, SEPTIN9, SERP2, SETD1B, SFN, SGK1, SGMS1, SH2D6, SH3BGRL3, SH3GL1, SH3TC1, SHANK2, SHB, SIAH2, SIK1, SIM2, SIPA1L3, SIRPA, SKIDA1, SLA, SLAMF1, SLC10A6, SLC12A7, SLC16A5, SLC1A2, SLC22A23, SLC25A25, SLC25A37, SLC25A51, SLC35E1, SLC35F6, SLC38A1, SLC39A10, SLC43A2, SLC44A2, SLC45A4, SLC7A1, SLC9A8, SMAD3, SMAD7, SMAP2, SMARCA2, SMCHD1, SMURF1, SNX33, SOD2, SORL1, SOS1, SOX2, SOX4, SOX9, SP1, SP2, SPARC, SPHK1, SPIDR, SPIN4, SPINT2, SPNS2, SPOCK2, SPSB1, SPTBN1, SQOR, SQSTM1, SRSF3, SSC4D, SSPN, ST3GAL1, ST6GAL1, ST6GALNAC6, STAG2, STK10, STK17A, STK17B, STK40, STN1, STX10, STX16, SVIL, SYNCRIP, SYPL1, TACC1, TACSTD2, TAF1B, TAGAP, TBC1D2, TBC1D22A, TBCD, TBX3, TCF7, TGFA, TGFBR2, TGIF1, THADA, THEMIS2, TK2, TMCC2, TMEM121, TMEM134, TMEM140, TMEM17, TMSB10, TMSB4X, TNFAIP2, TNFAIP8, TNFRSF13C, TNFSF10, TNIP1, TNRC18, TNS4, TOB1, TOB2, TOM1, TP73, TPCN2, TPM4, TRA2B, TRAF3IP2, TRAF3IP3, TRAF4, TRAPPC3, TRIB2, TSEN34, TSKU, TSPAN14, TUBA1C, TXNIP, TYMP, UBALD2, UBE2D3, UBE2R2, UBTF, UPP1, USP3, USP6NL, UXS1, VDAC2, VGLL4, VPS37B, VPS37C, WASF2, WNT10A, ZBTB2, ZBTB7A, ZBTB7B, ZBTB7C, ZC3H12D, ZC3HAV1, ZDHHC19, ZFP36L1, ZFP36L2, ZKSCAN1, ZMIZ1, ZNF213, ZNF267, ZNF276, ZNF395, ZNF462, ZNF648, ZNF703, ZNF710, ZNF787, ZNF831, ZSWIM4

Column: 41467_2021_24813_MOESM10_ESM.xlsx-Group_1-SYMBOL
Caption: H3K27ac level in an EHD3 enhancer was highly correlated with its expression (r = 0.**8**)  Supplementary Data 8
Genes (529): A4GALT, ABCB10, ABCC2, ABCC4, ABHD6, ABTB2, ACHE, ACTN1, AEBP2, AFF3, AGPAT4, AHR, AKIRIN2, ALDH1A3, ALG10, ALOXE3, ALPL, ANK2, ANO5, APBB1IP, ARAF, ARFGEF1, ARHGAP21, ARHGAP27, ARHGEF16, ARHGEF37, ARL4C, ARL5B, ARL8B, ARSB, ATF6, ATG16L1, ATG16L2, ATG7, ATL2, ATP1B1, ATP6V1C2, ATXN2L, AUTS2, B2M, B3GNT5, BAHD1, BANP, BARX1, BCAS3, BCAT1, BCL11A, BCL11B, BCL2A1, BCL2L10, BCOR, BEGAIN, BIN1, BMP2, BPGM, BRI3, C12orf75, C7orf25, CACTIN, CALM2, CALML5, CAMK2B, CAMTA1, CAPN13, CCDC170, CCDC87, CD36, CD38, CD46, CDC14B, CDCP1, CDH5, CDKAL1, CEP128, CLCA4, CLEC3B, CLIC6, CLIP2, CLMN, CLPB, CLSTN1, CMIP, CMTM3, CMTM6, COA6, COL12A1, COL24A1, COL27A1, COL6A1, COL6A2, CPEB3, CPT2, CPXM2, CREB5, CRISPLD2, CST7, CSTB, CTIF, CTSB, CTSO, CXCL13, CXCL2, CXCL6, CYB5B, CYP26B1, DCTD, DDX60, DENND1A, DENND4A, DEPDC5, DGCR2, DLEC1, DMXL2, DNAJB6, DNM3, DOCK1, DOCK2, DOCK4, DOCK5, DOCK7, DOCK8, DRAM1, DSE, DTNBP1, DUSP10, DUSP4, DUSP8, DYRK1A, DYSF, EDEM2, EDN3, EFNB2, EGFL7, EGFR, EHF, EIF2A, EIF3C, ELL2, ENSA, EOMES, EPHA3, ERG, ERRFI1, ETAA1, ETFB, ETS1, ETS2, ETV6, EVI5L, EXD3, F3, FAM120B, FAM20C, FANK1, FAR1, FBXO11, FGFR2, FHAD1, FJX1, FMNL2, FOXL1, FSTL4, FXYD5, FZD7, GDAP1, GDI2, GFI1, GGA3, GLIS2, GLIS3, GMDS, GNPAT, GOLGA7B, GOLM1, GPCPD1, GRHL2, GRK5, GTF3C2, GULP1, HAAO, HAND2, HDAC5, HDDC2, HELZ, HENMT1, HEY1, HEYL, HINT3, HIVEP3, HK2, HMOX1, HS3ST1, HS6ST1, ID2, IFT81, IL24, IMPA2, IMPACT, INPP5F, IPO5, IRF2BPL, IRF8, ITGA11, JAG1, JARID2, JPH2, KATNAL1, KAZN, KCMF1, KCNJ15, KCNJ2, KCNK1, KCTD14, KDM4B, KIAA1217, KIAA1328, KIAA1614, KIAA2013, KIF16B, KIF1B, KIF26A, KLF10, KRT3, KRT6C, KRT8, KSR1, LAMC2, LCP2, LDLRAD3, LETM1, LIFR, LIPG, LITAF, LRP12, LRP6, LSAMP, LSM4, LSR, LY86, MAB21L3, MACF1, MAFB, MAN1A2, MAPKAP1, MAPKAPK2, MCF2L, MCM5, MDFIC, MEF2A, MEF2C, MEF2D, MERTK, METTL15, MEX3B, MFGE8, MFHAS1, MGLL, MICU1, MIIP, MMP16, MMP17, MMP9, MN1, MPHOSPH8, MPLKIP, MPPE1, MRGPRF, MRM1, MRPL19, MRPL21, MRPS24, MSX1, MTCL2, MTMR11, MTMR2, MTSS1, MTSS2, MVB12B, MYH9, MYLK, N4BP3, NAMPT, NBPF15, NBPF9, NCEH1, NCF2, NCKAP5, NCOA3, NCOA7, NDUFAF1, NEDD4, NENF, NETO2, NEURL1B, NID1, NLRC3, NOTCH2, NPAS1, NPAS2, NPTN, NR4A2, NRP2, NSRP1, NTN4, NTRK2, NUAK1, NYNRIN, ODC1, OSBPL8, OSR1, P4HA1, PACSIN2, PANK3, PARD3, PARVA, PCSK5, PDE4B, PDE8A, PGAM5, PGBD5, PHACTR4, PID1, PIK3R5, PKDCC, PKN2, PLA2G4D, PLBD1, PLEKHA2, PLEKHA6, PLEKHA7, PLEKHG1, PLOD2, PLXNA1, PMEPA1, PPL, PPP2R5E, PPP6R3, PRDM1, PRDM11, PRDM5, PRIMA1, PRKCA, PRKCI, PRMT2, PRMT2IP, PRSS12, PRUNE2, PSEN1, PSMD12, PSMG1, PTGR3, PTK7, PTP4A1, PTP4A3, PTPN1, PTPRJ, PTPRK, PUM1, RAB22A, RAB27B, RAB31, RAB3GAP2, RAB4A, RAD54L, RAI14, RAPGEF2, RBBP8NL, RFT1, RFX7, RGS3, RHBDD2, RIN2, RNF144B, RNF217, RNGTT, RPL27, RPL29, RPTOR, RRP1B, RTN4, RUNX1, RWDD2B, S100A8, SATB2, SBNO2, SCARB2, SCCPDH, SCUBE3, SCYL2, SDK1, SDR9C7, SEC22B, SEC63, SEMA3C, SEMA4A, SEMA4D, SEMA4F, SEMA6D, SENP8, SEPSECS, SESN1, SFMBT2, SFXN5, SH3RF1, SHLD1, SIAH2, SIDT1, SIK1, SIL1, SIRPA, SLA2, SLC12A7, SLC15A1, SLC16A3, SLC25A51, SLC26A2, SLC28A3, SLC2A1, SLC2A12, SLC30A1, SLC30A6, SLC34A2, SLC37A3, SLC66A3, SMAD6, SMARCAD1, SMIM20, SMOC1, SMU1, SMYD3, SNAI2, SNAPIN, SNX30, SNX5, SOD2, SORBS1, SOX5, SPAG17, SPIDR, SPRED1, SPRR2F, SPSB1, ST6GAL2, ST8SIA4, STK17A, STK3, SUGCT, SUPT7L, SUZ12, SVIL, SYF2, TACC2, TACSTD2, TADA2A, TAFA5, TANK, TATDN2, TBC1D13, TBC1D31, TBL1XR1, TBX15, TBX5, TECPR2, TENM2, TESC, TFAP2C, TGFA, TIMP2, TLE3, TM9SF3, TMED10, TMEM106C, TMEM18, TMEM216, TMPRSS11D, TMTC2, TNFSF18, TOR4A, TP53RK, TRAPPC9, TRERF1, TRIB2, TRIM29, TRIM32, TRIM69, TRRAP, TSHZ2, TSPAN14, TTBK2, TTC13, TTC5, TTLL5, TXNRD1, UAP1, UAP1L1, UBE2Q2, UBE2W, UQCC1, USP6NL, VASH1, VAV2, VDAC2, VEGFA, WNT4, XBP1, XCL1, XPNPEP1, XRCC2, XTBD1, YWHAB, YWHAQ, YWHAZ, ZBTB38, ZCCHC24, ZDHHC17, ZFAND5, ZFP64, ZFYVE9, ZMIZ2, ZNF107, ZNF114, ZNF385D, ZNF396, ZNF438, ZNF469, ZNF496, ZNF518A, ZNF532, ZNF780A

Column: 41467_2021_24813_MOESM10_ESM.xlsx-Group_2-SYMBOL
Caption: H3K27ac level in an EHD3 enhancer was highly correlated with its expression (r = 0.**8**)  Supplementary Data 8
Genes (492): ABCB10, ABCD1, ACYP2, ADAM19, ADAM8, ADAP1, ADCY5, ADCY7, ADD3, ADSL, AFF2, AIP, AKAP13, AKAP17A, ALDH3A1, ANKRD44, ANXA3, ANXA6, AP1S3, APBA2, APOBEC3G, APPL2, ARHGAP17, ARHGAP39, ARID1B, ARID3A, ARL11, ASAP2, ASB2, ASNSD1, ASPG, ATF7IP2, ATP13A4, ATP8B2, ATXN1L, B3GALT2, BANP, BAZ1A, BCAS4, BCL11B, BCL6, BCOR, BLK, BRD1, BRPF3, BTG1, C11orf24, C19orf44, C1GALT1C1, C1QTNF6, C5orf15, C9orf152, CABIN1, CACNA2D2, CARD11, CBFA2T3, CBLB, CCDC57, CCL21, CCL4, CCNG2, CD247, CD27, CD28, CD300LF, CD44, CD5, CD69, CD72, CD74, CD83, CD84, CDC42SE2, CDK18, CDK5R1, CDR2, CEBPA, CEP128, CFD, CHFR, CLCN7, CLDN23, CLIC4, CLMB, CLSTN1, CLTCL1, CMAS, CMTM8, COG1, COMMD1, COMMD9, COPS8, COQ2, CPNE2, CSF2RB, CSTPP1, CTDP1, CXCR4, CYSTM1, CYTIP, DCAF11, DGCR6L, DGCR8, DIP2A, DIPK1A, DLD, DNAJB6, DOC2B, DOCK9, DOLPP1, DSEL, DTNB, DTX1, DUSP22, DZANK1, EBF1, EBF4, EDAR, EDN1, EDN3, EFHC1, EGFR, EGR3, EHBP1, EHMT1, ELFN1, ELL, ELMO1, EMID1, EOMES, EPCAM, ETS1, ETV3, FAM107B, FAM111B, FAM117A, FAM117B, FAM53B, FBRSL1, FBXL12, FCGBP, FETUB, FIG4, FIGNL1, FLT4, FN1, FOS, FOXD2, FOXK2, FOXN2, FOXP1, FTO, FUT8, FYN, GALC, GALM, GAPT, GATA3, GATA6, GCNT4, GDI2, GFOD1, GIMAP4, GIMAP5, GIMAP7, GLI2, GMDS, GMPR, GNG7, GPC1, GPR37L1, GPX2, GRHPR, GTF2I, GZMA, HAS3, HBS1L, HELQ, HERC1, HERPUD2, HIRA, HIVEP2, HIVEP3, HLA-DQA1, HLA-DQB1, HLA-DRB5, HRH2, HTRA3, HVCN1, ICA1L, IER5, IKBKE, IKZF1, IKZF3, IL21R, IL2RA, IL4R, IL6, INPP4A, INPP5D, INSIG2, INSR, IPPK, IQGAP2, IRF1, IRF2, IRF4, IRF5, ISCU, ISG20, ITGA1, ITGA4, ITGAE, ITK, ITPR1, ITPR3, ITPRIPL2, JMJD1C, KATNAL1, KCNH8, KCNJ12, KDM8, KIAA0513, KIAA1217, KIF2A, KIF3B, KLF2, KLF3, KLHDC4, KLHL29, KLHL6, LBR, LDHB, LGALS7, LGALS9C, LIMS1, LIN9, LINGO3, LY9, MACF1, MAF, MAFB, MANEA, MAP3K5, MAP3K8, MAP4, MAP4K4, MAPRE2, MAST3, MBOAT1, MCM3, MCPH1, MDM4, MEAK7, MED4, MKI67, MKLN1, MPG, MRPL21, MRPL35, MSH6, MT1G, MTSS1, MUC16, MUC5B, MUTYH, MYH7B, MYO7A, N4BP3, NCCRP1, NCK2, NDFIP1, NDRG1, NDUFS6, NEB, NEK7, NFASC, NFATC1, NFE2L2, NFKBIZ, NGEF, NIN, NLRC5, NOS2, NOSIP, NPAS2, NR5A2, NSMCE1, NUMBL, NUP160, OCLN, OXNAD1, PAAF1, PAG1, PALM2AKAP2, PAQR8, PARD3B, PARVA, PAX5, PCDH12, PCID2, PCLO, PDE4A, PDE7A, PDP1, PER2, PHC3, PIAS4, PIK3R1, PIK3R5, PIM1, PKIG, PLCG2, PLEKHG1, PLXDC1, PNPLA7, POM121, POU2F1, POU2F2, PPM1N, PPP1R16B, PRDM2, PREX1, PRKAG2, PRKAR1B, PRKRIP1, PROX1, PRTFDC1, PTK2B, PTP4A3, PTPRJ, PURB, PXK, QTGAL, RAB31, RAB35, RAB37, RAB4A, RAB7A, RAC2, RAD51B, RAI1, RALBP1, RANBP9, RAP1A, RASA3, RASA4B, RASSF3, RB1CC1, RGMA, RHOQ, RHPN2, RIF1, RNF150, RNF19A, RPL39, RPTOR, RSPH3, RTN4R, RUFY1, RUNX2, RUNX3, RUVBL1, RYR1, SACM1L, SAMHD1, SARDH, SATB1, SBK1, SC5D, SCIMP, SCML4, SCN8A, SDK1, SDK2, SEL1L3, SEMA4D, SEMA7A, SEPHS2, SERF2, SERINC5, SFI1, SFSWAP, SFXN5, SGPP1, SGTB, SH2D1A, SH3BP4, SHISA2, SHQ1, SIGLEC6, SIK3, SIN3B, SIPA1L3, SIRPG, SLAMF1, SLC16A7, SLC25A24, SLC26A9, SLC29A3, SLC30A6, SLC35D4, SLC37A1, SLC38A2, SLC9A8, SMARCE1, SMIM14, SMPD3, SNX10, SNX27, SNX29, SORL1, SOX9, SPAG4, SPATA13, SREBF1, SREBF2, SRSF10, SSBP3, ST6GAL1, STAT4, STK24, STK38, SULT1C2, SUSD1, SYF2, SYS1, TAGAP, TARBP1, TBC1D16, TBC1D7, TBC1D9, TBL1XR1, TCF3, TCF7, TESC, TESPA1, THBS4, TIAM1, TLE4, TLR1, TLR5, TMEM125, TMEM131, TMPRSS11E, TNFRSF19, TNFSF18, TNFSF8, TNS1, TOMM40, TPK1, TPRKB, TRABD2A, TRAF5, TRAM2, TRAPPC9, TREH, TRIB2, TRIP12, TRMT10C, TTC38, TTF1, TTYH1, UBASH3B, UNC93B1, USP15, USP6NL, USP7, VANGL2, VDAC1, VOPP1, WIPF1, WNK2, XPNPEP1, XYLT1, YIF1B, YWHAG, ZBTB10, ZBTB38, ZBTB46, ZC3H12D, ZCWPW1, ZDHHC14, ZFP64, ZFPM1, ZNF397, ZNF414, ZNF703, ZNF764, ZNF791, ZNF831, ZNF853
